Paper: PMC8405292
Gene lists read by software from the paper's tables and supplementary files (Rummagene). Names were converted to human gene symbols, whatever the organism studied; row order is not kept.

Column: ECAM2021-8087183.nxml--Gene
Caption: PCR Kit (Bio-Rad, Hercules, CA). The primers were synthesized using the sequences listed in **Table 1**  List of primers used in the qRT-PCR analysisGAPDHCyclin ACyclin BCyclin D1Cyclin ECDK1CDK2CDK4CDK6
Genes (5): CDK1, GAPDH, CDK4, CDK2, CDK6
